Paper: PMC10937713 (part 1 of 2)
Source: Rummagene, which extracts columns of genes from supplementary tables. Genes are given as human symbols even where the study used another organism, and not in the table's order.

Column: 41467_2024_46495_MOESM6_ESM.xlsx-Suppl_Table_2-Unnamed_3; 41467_2024_46495_MOESM8_ESM.xlsx-Fig_4-Fig_4A_Co-IP_MS_analysis
Genes (272): ABRAXAS2, ACOT8, ACP1, ACTB, ACTG1, ACTG2, AHNAK, AIFM1, AKAP9, ALB, ALDH16A1, ANXA1, ANXA2, APOD, ARF5, ARG1, ATP5F1A, ATP5F1B, ATXN2L, AZGP1, BABAM1, BABAM2, BAG3, BLMH, BMP7, BRCC3, C6orf132, CAD, CALM3, CAPRIN1, CASP14, CAT, CCT7, CDK5RAP2, CDSN, CEP68, CFL1, CKAP4, CLNS1A, CLTC, CLU, COPRS, CS, CSTA, CSTB, CTNNB1, CTSD, DCD, DDX1, DDX17, DDX20, DDX3X, DDX41, DDX5, DERA, DNAJA1, DNAJA2, DNAJB6, DSC1, DSG1, DSP, DSTN, DYNLL1, EEF1A1, EEF1D, EEF1G, EEF2, EIF2S3, EIF4A1, EIF4E, ELAVL1, EMD, ENO1, ERGIC1, ERLIN1, ERLIN2, ESYT1, ESYT2, ETV6, EXOSC4, FAM120A, FARSA, FBXO45, FLG2, FLNA, FUBP1, FUS, FXR2, G3BP1, G6PD, GAPDH, GEMIN2, GIPC1, GNB2, GRN, GUSB, H2AC20, H2BC21, H4C1, HBA1, HBB, HNRNPA0, HNRNPA1, HNRNPA2B1, HNRNPAB, HNRNPF, HNRNPH1, HNRNPH2, HNRNPK, HNRNPM, HRNR, HSP90AA1, HSP90AB1, HSP90B1, HSPA1B, HSPA5, HSPA8, HSPA9, HSPB1, HSPD1, IDH2, IMPDH2, ISOC1, JPT2, JUP, LAMA5, LDHB, LGALS3BP, LRRC15, LTO1, LYZ, MAGED1, MAP4, MAZ, MCM7, MED20, MEF2D, MTHFD1, MYCBP2, MYH14, MYH9, MYL12B, MYL6, NME1, NONO, NUFIP2, OAS3, PABPC1, PABPC4, PAPSS1, PAPSS2, PARK7, PARP1, PCBP1, PCBP2, PCMT1, PDIA4, PHB1, PHB2, PIP, PKM, PKP1, PKP3, PLEC, PPA1, PPIA, PRDX1, PRDX2, PRDX6, PRKACA, PRKAR2A, PRMT5, PSPC1, PTBP1, PTPN13, PUF60, PURA, RAB35, RACK1, RAE1, RAN, RBM14, RFC2, RIOK1, RNH1, RPL10A, RPL11, RPL12, RPL22, RPL30, RPL38, RPLP0, RPLP2, RPS10, RPS12, RPS14, RPS15A, RPS17, RPS18, RPS19, RPS20, RPS25, RPS27, RPS27A, RPS3, RPSA, RRBP1, RTCB, RTRAF, S100A7, S100A8, S100A9, SACK1H, SALL2, SBSN, SEC13, SEC16A, SEC61A1, SELENOF, SEPTIN9, SERPINA12, SERPINB12, SFN, SFPQ, SHMT2, SKP1, SLC25A5, SLC3A2, SNRPB, SNRPD2, SNRPD3, SPAG5, SPRYD3, SQSTM1, SRPRB, SSBP1, SSR4, STAU1, TBCC, TGM3, TMEM43, TMPO, TPI1, TPM1, TPM3, TRIM21, TRIR, TUBA1A, TUBA1C, TUBA4A, TUBB, TUBB2A, TUBB3, TUBB4B, TUFM, TXN, UGDH, UGGT1, UPF1, USP10, VAPA, VAPB, VSIG8, WDR77, YAE1, YTHDF2, YWHAB, YWHAE, YWHAG, YWHAQ, YWHAZ, ZC3HAV1

Column: 41467_2024_46495_MOESM7_ESM.xlsx-Suppl_Table_3-Analysis_of_SDMA_PTM_scan_siPRMT5_vs_siCtrl; 41467_2024_46495_MOESM8_ESM.xlsx-Fig_4-Fig_4B_SDMA_PTA_analysis
Genes (84): AFF2, ALPI, ALYREF, AVEN, C11orf68, CAPRIN1, CCKBR, CCT7, COIL, DERPC, DYNC1LI2, EEF1A1, EIF4G3, EPB41L5, EWSR1, FADD, FAM110C, FAM120A, FAM120C, FAM184B, FUBP1, FUS, FXR2, G3BP1, G3BP2, GIGYF2, HNRNPA0, HNRNPA1L3, HNRNPA2B1, HNRNPA3, HNRNPAB, HNRNPD, HNRNPH1, HNRNPH2, HNRNPH3, HNRNPU, HNRNPUL2, HOOK2, JMY, KHDRBS1, KHSRP, KRT2, KRT6A, KRT75, LSM4, MPLKIP, NDUFS2, NEBL, PABPC1, PABPN1, PAIP1, PCBP1, PKP4, PNN, PROSER2, PRPF6, PRR36, PRRC2C, PSPC1, RBM27, RBM3, RBM47, RPS3, SERBP1, SF3B2, SFPQ, SMG6, SNRPB, SNRPD3, SNRPN, SRF, STRBP, TAF15, TBC1D2, TRA2B, TRIP6, TSLIG3B, TSPAN10, VIRMA, WASL, WDR33, YBX3, YLPM1, ZNF326

Column: 41467_2024_46495_MOESM8_ESM.xlsx-Fig_3-Unnamed_7
Genes (812): AARS1, ABCA3, ABCD3, ABCE1, ABHD14B, ACADM, ACE, ACKR3, ACP1, ACSL1, ACSL4, ADAM22, ADAMTS19, ADCY9, ADGRA2, ADM2, ADPRS, ADRA2A, ADRA2C, AGFG2, AIMP1, AIRIM, AKAP12, AKAP9, ALDH3B1, ALDH7A1, ALG1, ALKBH4, AMACR, AMDHD2, ANK1, ANKIB1, ANKRD18B, ANKS3, ANLN, ANP32A, AP1AR, AP4M1, APBB1, APC, APOL6, AQP3, ARHGEF10L, ARID1B, ARL11, ARL4A, ARL5B, ARPC1A, ARPC1B, ARTN, ASNS, ASPHD1, ATAD2, ATAD5, ATG4C, ATP5F1A, ATP5MF, ATP5MF-PTCD1, ATP5MG, ATPAF1, ATXN2L, B4GALT1, B4GALT2, BAG3, BAZ1B, BBS4, BCAM, BCAR3, BCKDHB, BCL7B, BET1, BFSP1, BMP5, BRCA1, BRCC3, BRI3, BRINP3, BST2, BTBD6, BTF3, BTF3L4, BUD13, C14orf93, C17orf58, C18orf54, C1orf52, C21orf58, C5orf15, CA11, CA2, CAB39L, CABLES1, CACNA1I, CACNA2D2, CACYBP, CAD, CAMK2N1, CASP8, CASTOR2, CAV1, CAV2, CAVIN1, CBFA2T3, CBLC, CBX4, CCDC47, CCDC51, CCDC59, CCDC82, CCDC88A, CCN1, CCNB1, CCNE1, CCNF, CCNO, CCT2, CCT8, CD22, CD47, CDC20, CDC7, CDC73, CDCA7, CDK2, CDT1, CEBPG, CEMP1, CENPA, CENPK, CENPU, CEP57, CERK, CGN, CHAF1A, CHAMP1, CHCHD2, CHEK1, CHMP5, CHRM1, CIART, CITED4, CKMT1B, CLDN12, CLDN15, CLSPN, CLU, CNPY4, COA7, COBLL1, COL9A2, COMMD2, COMTD1, COPB1, COPG1, COPS6, COQ5, COXFA4L2, CPAMD8, CPD, CPM, CPSF4, CPT2, CPXM2, CRABP2, CRAT, CRCP, CSTF2, CTSB, CTSC, CUX1, CYB5R5, CYP2S1, CYP51A1, DACH1, DBF4, DBT, DDB2, DDIT4, DDX1, DDX56, DHRS13, DHRS2, DHX57, DIP2A, DLX3, DMC1, DMTF1, DMXL2, DNAJA4, DNAJB11, DNAJC21, DNM1L, DNMT1, DNMT3A, DNTTIP2, DOC2A, DOCK7, DOK1, DPH5, DPY19L4, DR1, DSC2, DSG2, DSN1, DTL, DTWD1, DTX3L, DUSP1, DYNC1I1, E2F7, EBNA1BP2, ECHDC2, ECSIT, ECT2, EEF1A2, EEF2K, EEF2KMT, EFEMP1, EFNA5, EGR1, EID2, EIF3CL, ELF3, ELF5, ELFN2, ELOVL5, EMP1, ENG, ENGASE, ENO2, EPB41L1, EPS15, ERAP2, ERI2, EWSR1, FAAP24, FADS1, FAM156A, FAM241A, FAR2, FCGRT, FCHO1, FGD1, FGD3, FKBP10, FLT4, FNBP1L, FOS, FOSL2, FOXD2, FOXI1, FOXM1, FOXRED1, FRMD5, FRYL, FSBP, FUBP1, FURIN, FUT1, FXYD3, FZD1, FZD8, G3BP1, GALM, GALNT6, GAR1, GART, GATA2, GATA4, GATAD1, GCNT1, GET1, GIGYF1, GINS4, GJA1, GJB2, GNB2, GNL2, GORAB, GPALPP1, GPAT3, GPATCH11, GPNMB, GPR173, GPR68, GPSM2, GPX8, GRM4, GRPEL2, GSR, GSTM2, GTF2H3, GTPBP10, GUSB, H1-0, H1-10, HADHA, HADHB, HAUS1, HAUS5, HDAC9, HIKESHI, HINT2, HIP1, HIRIP3, HIVEP3, HK2, HMGB2, HOOK1, HOXB2, HPN, HS1BP3, HS2ST1, HS6ST2, HSD17B11, HSD3B7, HSPB8, HSPG2, HYAL1, IER2, IFI30, IFITM10, IFRD1, IGFBP5, IGFBP6, INHBB, INPP5B, INPP5J, INSYN2A, INTS6L, IPO13, IQCJ-SCHIP1, IRS2, ISOC1, ITPRIPL2, JDP2, KANK1, KCNAB2, KCNG3, KCNJ3, KCNN4, KCNS3, KCTD7, KDELR3, KEAP1, KIF21A, KIF2C, KLF10, KLHDC8B, KLHL27, KLHL5, KLHL8, KNOP1, KNTC1, KRIT1, KRT18, KRT8, KRTCAP3, KTI12, KYNU, LAMB3, LAMTOR4, LARP4, LCP1, LIMA1, LIMS1, LMAN1, LMNB1, LMTK2, LPAR6, LRCH4, LRRC58, LRRC8B, LRRC8D, LSM5, LSS, LTBR, LYAR, LYN, MACIR, MACROH2A2, MANEAL, MAP7D1, MAPK11, MAPK12, MAPKAPK5, MARCHF1, MATK, MATN2, MBNL3, MCM2, MCM3AP, MCM4, MCM5, MCM7, MCM8, MDGA2, MDH2, MEAF6, MED8, MEGF9, MEPCE, MESP1, METTL9, MIGA1, MKRN2, MLKL, MMACHC, MMP16, MRE11, MRM3, MRPL11, MRPL17, MRPL35, MRPL37, MRPS15, MRPS35, MRTFB, MSH2, MSX2, MTCH2, MTERF1, MTF2, MTMR11, MUC1, MUC5AC, MUTYH, MXD1, MYCBP, MYEOV, MYL6B, MYSM1, NAAA, NADK2, NAP1L1, NASP, NAT1, NCAM2, NCAPH, NCEH1, NCR3LG1, NDC1, NDUFB5, NECTIN3, NET1, NFATC4, NFYC, NIP7, NLRX1, NMD3, NME3, NOL10, NOL11, NPTN, NPY1R, NR1D2, NR1H3, NRDC, NSRP1, NSUN5, NTSR1, NUDT12, NUDT9, NUP107, NUP160, NUP58, NUPR1, OAS3, OBSCN, OCIAD1, OMA1, OSBPL9, OXR1, P3H4, PA2G4, PAAF1, PACSIN3, PADI2, PADI3, PAICS, PARP10, PARP14, PARP9, PCDH1, PCDH10, PCK2, PCLAF, PCLO, PCP4, PCYOX1L, PDAP1, PDCD4, PDHA1, PEG10, PER3, PEX1, PEX11A, PFKM, PGBD2, PGCKA1, PHTF2, PIAS2, PIK3R3, PILRB, PKDCC, PKN1, PKN2, PKP3, PLK4, PLOD3, PLS1, PLXDC2, PLXNA4, PMEL, PMPCB, POLD2, POLD3, POLR2B, POP1, POP7, PPCS, PPIE, PPM1K, PPM1L, PPP1R35, PPT1, PRDX1, PRIM1, PRKAA1, PRKCD, PRKCI, PRKDC, PRKRIP1, PRPF19, PRPF38A, PRPS1, PRPS2, PSIP1, PSMC2, PSMC3IP, PSMG1, PSPC1, PSPH, PTCD1, PTGES, PTK6, PTPRO, PTTG1, PUM2, PURA, PXMP4, QPRT, RAB12, RAB27A, RAB27B, RAB3B, RAB5IF, RABGGTB, RAD1, RAD23A, RAD52, RAD54B, RADIL, RAI14, RANGRF, RASGRP2, RBL1, RBM14, RBM34, RBM48, RCC1L, RECQL, REL, RESF1, RFC2, RFC4, RFC5, RHOBTB1, RHOBTB3, RIPPLY3, RMDN1, RMI2, RNASEH2A, RND3, RNF223, RNF43, ROCK2, RPF1, RPL22L1, RPL26, RPL34, RPL35A, RPL6, RPN2, RPS13, RPS8, RRAGC, RRM1, RRP1, RRP8, RSBN1L, RTN4RL1, RUNX1, RYBP, S100P, S1PR3, SALL4, SAMD9, SAMHD1, SASS6, SAXO6, SBDS, SCHIP1, SCIN, SCML1, SCNN1A, SCNN1B, SCNN1G, SEC14L2, SELENBP1, SELENOF, SELENOW, SEMA3C, SEMA3F, SEMA4C, SENP1, SEPTIN11, SERBP1, SEZ6L2, SF3A1, SF3A3, SGCE, SGF29, SGO1, SH3GLB1, SHISA9, SHMT2, SHROOM1, SIAH2, SIPA1, SKIL, SKP2, SLBP, SLC12A2, SLC16A1, SLC16A2, SLC16A3, SLC16A7, SLC19A2, SLC22A5, SLC25A13, SLC25A35, SLC25A36, SLC25A40, SLC2A1, SLC35A3, SLC35G1, SLC38A1, SLC52A1, SLC5A2, SLC5A3, SLC6A14, SLC6A9, SLC71A1, SLC7A11, SLC7A8, SLFNL1, SLK, SLTM, SMAD2, SMAD7, SMPD1, SMURF1, SMYD4, SNIP1, SNRPN, SOD2, SORL1, SP6, SPAG1, SPDYC, SRRT, SRSF7, SSBP2, SSBP3, SSRP1, SSX2IP, ST3GAL3, ST8SIA4, STARD10, STAT6, STIL, STK26, SUCLG2, SULF1, SULT1A1, SUPT7L, SUSD3, SUZ12, SYDE2, SYNGR1, SYT17, SYTL5, SZT2, TAF6, TBX1, TBX3, TCF7, TCIRG1, TESK2, TET2, TEX14, TEX15, TEX30, TFAP2A, TFPI, TGFA, TH, THBS1, THUMPD3, TIMELESS, TIPIN, TIRAP, TLCD4, TMA7, TMC8, TMED5, TMEM106C, TMEM126B, TMEM135, TMEM143, TMEM161B, TMEM170A, TMEM243, TMEM248, TMEM38B, TMEM69, TMEM70, TMT1A, TMTC1, TMTC3, TNFAIP2, TNFSF12-TNFSF13, TNFSF13, TNNT1, TNS2, TP53I3, TPD52, TRAPPC3, TRAPPC8, TRIB2, TRIM4, TRIM47, TRIM56, TRIM6, TRMT13, TRPM7, TRRAP, TSC22D4, TSKU, TSR3, TWSG1, TXNDC11, TXNIP, TYMS, TYW1, TYW3, UBA3, UBA7, UBE2G2, UBE2I, UBE2K, UBE2QL1, UBFD1, UHRF1, UIMC1, UQCRB, URGCP-MRPS24, UROD, USP1, UTP11, VAPA, VAV1, VDAC1, VDR, VEPH1, VGF, VKORC1L1, VPS50, XPOT, YBX1, YBX2, YWHAG, ZBTB10, ZC4H2, ZCWPW1, ZDHHC23, ZFP37, ZKSCAN1, ZKSCAN5, ZMPSTE24, ZMYM4, ZNF326, ZNF394, ZNF467, ZNF512, ZNF644, ZNF672, ZNF789, ZNHIT6, ZP3, ZSCAN25

Column: 41467_2024_46495_MOESM8_ESM.xlsx-Fig_3-Unnamed_9
Genes (1295): AAGAB, AARS1, ABCA7, ABCC2, ABCG1, ABHD12, ABHD14B, ABHD17A, ABHD17C, ABHD3, ABHD8, ABTB2, ACKR2, ACP2, ACTB, ACTMAP, ADAMTSL4, ADCK2, ADGRA2, ADGRA3, ADGRB2, ADGRL1, ADPGK, AEN, AFAP1, AFG2B, AHI1, AHR, AIMP1, AIMP2, AK3, AKAP13, AKT1S1, ALDH1A3, ALDOA, AMACR, AMH, AMIGO3, AMOTL1, AMOTL2, AMZ1, ANKRD11, ANKRD13B, ANKRD28, ANKRD54, ANO1, ANO8, AOPEP, AP1G1, AP3S2, AP4B1, AP4E1, APC2, APEH, AQP3, ARFIP2, ARFRP1, ARHGAP19, ARHGAP32, ARHGAP33, ARHGAP45, ARHGEF16, ARID3C, ARID5B, ARIH1, ARIH2, ARL4C, ARPC4-TTLL3, ARPC5, ARPIN, ARPIN-AP3S2, ARPP19, ARRDC2, ARSJ, ARTN, ASAP1, ASAP2, ASB16, ASF1B, ASH2L, ASNS, ASPHD1, ASXL1, ATAD3A, ATF3, ATF4, ATG10, ATG4D, ATG7, ATMIN, ATP11B, ATP1B1, ATP6V0B, ATRIP, ATXN1L, ATXN7, AUTS2, B3GALT6, B3GAT3, BAG1, BAG2, BAHD1, BARX2, BAZ1B, BCKDHB, BCL2, BCL3, BLOC1S6, BLVRA, BMF, BMP8A, BRD1, BRIX1, BRK1, BRPF1, BTBD1, BTG1, BTG2, BTN2A1, BUD23, C11orf68, C1GALT1, C1orf21, C2CD2, C2CD4A, C2CD4D, C2orf72, C3orf70, C5orf22, C6orf132, CA12, CACNA1D, CALCR, CALML4, CAMK1D, CAMK2N2, CAPN15, CAPN2, CARD10, CARHSP1, CASP8, CASP8AP2, CATSPER2, CATSPERQ, CAVIN1, CBX5, CCDC106, CCDC107, CCDC117, CCDC12, CCDC149, CCDC51, CCDC71, CCDC82, CCDC88A, CCDC9B, CCM2, CCN2, CCND3, CCNDBP1, CCNE1, CCNE2, CCNF, CCT5, CCT6A, CD24, CD55, CDC25A, CDC25B, CDC42EP1, CDC42EP3, CDC42EP4, CDCA5, CDCP1, CDH10, CDK10, CDKL3, CDKN1A, CDKN1B, CDKN2A, CDKN2AIP, CDKN2D, CDT1, CEBPA, CEBPB, CEBPG, CENPB, CENPM, CENPN, CEP15, CEP152, CEP20, CEP250, CES4A, CFAP119, CGNL1, CHAC1, CHAF1B, CHCHD4, CHDH, CHLSN, CHML, CHMP1A, CHP1, CHRNA5, CHST11, CHST14, CHST15, CHST3, CHSY1, CISH, CITED2, CITED4, CKMT1A, CKMT1B, CLASP2, CLDN3, CLDN4, CLDN7, CLEC11A, CLEC2A, CLEC2B, CLN6, CLPTM1, CLSPN, CLU, CMAS, CMTR2, CMYA5, CNDP2, CNFN, CNIH2, COBL, COBLL1, COG4, COL11A1, COL7A1, COLGALT1, COMMD4, COMMD5, COMMD7, COMT, COMTD1, COPS6, COXFA4L2, CPAP, CPE, CPEB4, CPPED1, CRISPLD1, CRTC3, CSAG3, CSK, CSNK1G1, CSRNP1, CSTF3, CTC1, CTDNEP1, CTF1, CTSH, CTXN1, CUL7, CXCL12, CXCR4, CYB561A3, CYB561D2, CYB5B, CYC1, CYCS, CYP1B1, CYP26B1, CYP27B1, CYP2S1, CYP4V2, D2HGDH, DAGLB, DALRD3, DCAKD, DCP1A, DCP1B, DCTPP1, DCUN1D2, DDA1, DDIT4, DDX11, DDX56, DESI1, DGCR8, DGKZ, DHCR24, DHFR, DHH, DHRS13, DHRS3, DHX30, DIO1, DIPK2A, DIS3L, DLAT, DLC1, DLX1, DLX2, DLX5, DMWD, DMXL2, DNAAF5, DNAJA4, DNAJB1, DNASE1L2, DNASE2, DNMT1, DOC2A, DOHH, DONSON, DOT1L, DPH3, DPM3, DPP7, DSP, DST, DTNB, DUSP4, DUSP7, DUT, E2F1, E2F2, ECE1, EDARADD, EDC4, EDN2, EGLN2, EHBP1L1, EHD2, EIF2AK2, EIF2S2, EIF3B, EIF3J, EIF4EBP1, ELF3, ELF4, ELF5, ELL3, ELOC, ELOVL5, ELOVL7, ELP6, EMC6, EMC7, EML3, EML5, EMP1, ENDOD1, ENDOG, ENHO, ENKD1, ENOPH1, ENTPD1, EOGT, EPAS1, EPB41L2, EPC1, EPOR, ERCC1, EREG, ERV3-1, ESR1, ESRP2, ETV6, EVA1C, EXOSC6, FA2H, FAM107B, FAM110A, FAM110B, FAM111B, FAM174B, FAM174C, FAM178B, FAM20B, FAM20C, FAM219B, FAM89A, FAM89B, FAM91A1, FANCA, FANCI, FARP1, FARSA, FAT1, FBXL18, FBXL6, FBXO22, FBXO41, FBXO46, FBXO6, FBXW7, FDX1, FEM1B, FEN1, FERMT1, FGD1, FGF12, FGFBP2, FGFR1, FGFR2, FGGY, FJX1, FKBP14, FN3K, FOXO6, FRMD6, FUT1, FXR2, FZD4, FZD8, GABARAPL2, GABRA3, GABRQ, GADD45GIP1, GALE, GALNT14, GAS1, GAS6, GASK1A, GATA6, GATD1, GCHFR, GCNT2, GCOM1, GDF15, GEM, GFER, GGCT, GINS2, GJA1, GLDC, GLO1, GLS, GLT8D1, GLYCTK, GMPPB, GNA11, GNAI1, GNE, GNG4, GNL3, GOLPH3, GORASP1, GOT1, GPAA1, GPC4, GPD2, GPI, GPR137, GPT2, GRIN3B, GRK2, GRM4, GRPEL1, GSE1, GSTM2, GSTM3, GSTM4, GTPBP3, GULP1, GUSB, H2AC18, H2AJ, H2AZ2, HACL2, HADH, HAP1, HAS3, HAUS2, HCAR1, HDDC3, HECA, HEMK1, HES1, HES4, HES6, HGH1, HILPDA, HIRIP3, HIVEP1, HLCS, HOMER2, HOXB2, HOXB3, HOXB5, HOXB6, HOXC13, HPCAL1, HPGD, HPSE2, HR, HS6ST1, HSBP1, HSPA12A, HSPA14, HSPA1A, HSPB6, HSPH1, HTRA2, HYAL2, HYI, ICAM5, ICE2, ID1, ID2, IDH2, IDH3A, IER2, IFFO2, IFRD2, IFT25, IGF1R, IGF2BP2, IGFALS, IL16, IL17RA, IL17RB, IL17RC, IMP3, IMPA2, INAFM2, ING5, INO80E, INTS15, INTS6, IP6K1, IP6K2, IQCE, IQCJ-SCHIP1, IQGAP1, IREB2, IRS2, ITGA6, ITGB5, ITPR3, ITPRIP, IVD, IVNS1ABP, JAGN1, JMJD7, JMJD7-PLA2G4B, JUNB, JUND, KAZN, KBTBD2, KCNB1, KCNC1, KCNF1, KCNG3, KCNK3, KCTD15, KCTD6, KCTD7, KDELR2, KDM7A, KEAP1, KIAA0040, KIAA0232, KIAA0930, KIAA1217, KIF1A, KIF2C, KIF7, KLF3, KLF5, KLHDC4, KLHL13, KLHL42, KLHL8, KNL1, KNOP1, KRT13, KRT4, KYAT1, L3MBTL3, LAMC1, LAMC2, LAMP3, LARS2, LCAT, LCOR, LDHD, LDLRAD3, LDOC1, LEF1, LEMD2, LEO1, LETM1, LIF, LIMCH1, LIMD1, LIME1, LINGO1, LIPH, LMF2, LPAR6, LRATD2, LRIG1, LRP3, LRP4, LRRC14, LRRC24, LRRC45, LRRC57, LRRFIP2, LSM4, LTBR, LYPD3, LYPD5, LYPD6B, MAD1L1, MADD, MAFK, MAGEA12, MAGEA3, MAGEA6, MAGIX, MAK16, MAL2, MAMDC4, MAML2, MAN2A2, MAN2C1, MANEAL, MAP2K1, MAP3K20, MAP4, MAPDA, MAPK6, MAPK8IP1, MARCKSL1, MARK2, MAST2, MAST4, MATCAP1, MBTPS1, MC1R, MCAT, MCM6, MDK, MEF2A, MEF2C, MELTF, MESD, MESP1, MET, METRNL, METTL21A, MFAP1, MFHAS1, MGAT4A, MICAL3, MICALL1, MIDN, MKRN3, MLH1, MLLT11, MLST8, MMP24OS, MNX1, MON1A, MORC4, MORF4L1, MPC1, MPDU1, MPHOSPH6, MRPL36, MRPL37, MRPL57, MRPS11, MRPS24, MRPS25, MRPS27, MS4A15, MSRA, MST1R, MT2A, MTAP, MTG1, MTHFD2, MTMR11, MTMR12, MTSS1, MTSS2, MTUS1, MYD88, MYO10, MYO18A, MYO5A, MYO5C, NADK2, NANOS1, NBEAL2, NBPF15, NCALD, NCAPH2, NCBP2AS2, NCKIPSD, NDRG1, NDUFAF3, NECAB3, NECAP1, NEDD9, NEIL1, NFATC3, NFIB, NGRN, NHSL1, NIBAN1, NICN1, NINL, NIPAL2, NIPAL4, NISCH, NKTR, NME6, NMNAT2, NOL3, NOVA1, NOXO1, NPAS2, NPAT, NPIPB15, NQO1, NR1D1, NR2C2, NR2F2, NR2F6, NR3C1, NR6A1, NRBP2, NSD2, NSUN2, NT5C3A, NT5DC2, NTNG1, NUDT22, NUDT4, NUDT5, NUP210, NUP62, NUSAP1, NXF1, NXPH3, OGG1, OIP5, OLR1, OSBPL10, OSBPL6, OTUD6B, P2RY6, P3H2, P4HTM, PACS1, PACSIN1, PADI2, PAGR1, PALM2AKAP2, PAQR6, PARD6A, PARP10, PARP16, PARP3, PARP6, PARVA, PASK, PAXBP1, PAXX, PBRM1, PCBP1, PCDHB5, PCLAF, PCNA, PCP4L1, PDE4B, PDE4DIP, PDE8A, PDF, PDGFB, PDLIM2, PDXK, PDXP, PDZD2, PDZK1, PEAK1, PEDS1, PEG10, PEG3, PELI1, PER3, PFKFB2, PFKFB3, PGAM2, PGP, PHLDA1, PHPT1, PIDD1, PIF1, PIGT, PIM3, PIP5K1C, PITPNM2, PKD1, PKIA, PKM, PKMYT1, PKP2, PLA2G4B, PLAAT5, PLCD4, PLEKHF1, PLEKHG4B, PLEKHJ1, PLIN2, PLK1, PLPBP, PLXNB1, PML, PMM2, PMP22, POC1A, POGLUT3, POLA2, POLD3, POLG, POLR1G, POLR2M, POMGNT2, POR, POU2AF3, PPARD, PPARGC1A, PPCDC, PPFIA3, PPIF, PPIP5K1, PPM1E, PPM1L, PPP1R14B, PPP1R16A, PPP1R35, PPP1R3B, PPP6R2, PPRC1, PRAF2, PRC1, PRDM1, PREX1, PRICKLE1, PRICKLE2, PRKAR2A, PRKCD, PRMT7, PROSER2, PRPF38A, PRPS1, PRPS2, PRRT2, PRSS23, PRSS27, PRSS36, PRSS8, PSKH1, PSMG3, PSPC1, PSTPIP2, PTGES, PTGFRN, PTK6, PTP4A2, PVR, QRICH1, RAB23, RAB27A, RABGEF1, RAD23A, RAD51, RAD54L2, RAF1, RAI1, RALA, RAPH1, RASA3, RASGRF1, RASL10A, RASSF1, RBM15B, RBM17, RBM20, RBM24, RBM38, RBM5, RBM6, RBP4, RBPMS2, RCAN1, RCC1L, RCCD1, RCOR2, RECQL4, REEP2, RELT, REPS1, RFC2, RFT1, RGL1, RGMA, RGS16, RHBDD2, RHOA, RHOB, RHOBTB1, RHOF, RHOT2, RHOV, RIPK4, RIPOR1, RMDN1, RMDN3, RMI1, RND3, RNF114, RNF123, RNF125, RNF128, RNF135, RNF138, RNF144B, RNF150, RNF19A, RNF207, RNF223, ROGDI, RORB, RPA2, RPAP1, RPP14, RPP25, RPS6KA1, RPUSD2, RRM2, RRP7A, RTEL1, RTL8A, RUSC2, S1PR5, SAC3D1, SAMD10, SAMD11, SAT1, SBF1, SBK1, SCAF1, SCAMP2, SCAND1, SCARA3, SCD, SCHIP1, SCIN, SCML1, SCNN1A, SDC1, SEC11A, SEC61A2, SELENOS, SEMA3B, SEMA3F, SEMA4C, SEPTIN10, SEPTIN4, SEPTIN5, SERF2, SERINC4, SERTAD2, SERTAD3, SESTD1, SETBP1, SETMAR, SF3B3, SFMBT2, SFN, SGK1, SGSM3, SH3BGR, SH3BP2, SH3BP4, SH3PXD2A, SHISA8, SHISA9, SHOC2, SIGMAR1, SIX1, SLAIN2, SLBP, SLC12A4, SLC16A9, SLC1A2, SLC1A3, SLC1A4, SLC20A1, SLC25A1, SLC25A11, SLC25A15, SLC25A22, SLC25A25, SLC25A35, SLC26A1, SLC26A6, SLC2A1, SLC33A2, SLC35C1, SLC35D1, SLC35E4, SLC37A1, SLC39A8, SLC3A2, SLC4A2, SLC4A7, SLC52A2, SLC6A14, SLC6A9, SLC7A1, SLC7A11, SLC7A5, SLC7A6, SLCO3A1, SLFN11, SLX4, SMAD3, SMAD6, SMARCC1, SMG7, SMURF1, SNAP23, SNRK, SNRNP25, SNRPA, SNRPG, SNX1, SNX10, SNX18, SNX21, SNX8, SOAT1, SOCS2, SOD3, SORBS3, SORD, SORL1, SORT1, SOWAHC, SOX4, SOX5, SOX9, SPAG7, SPATA2, SPATA33, SPATS2L, SPCS1, SPEN, SPG21, SPHK2, SPINT1, SPIRE2, SPOCD1, SPTBN4, SRD5A1, SREBF1, SREBF2, SRF, SRRM3, SRSF10, SRXN1, SSH3, SSRP1, SSX2IP, ST3GAL1, ST8SIA1, STARD5, STC1, STEAP4, STIM2, STIMATE, STK11, STMN3, STMND1, STOML1, STPG3, STRN4, STX2, SUCLG2, SULT1A1, SVIL, SYDE1, SYNGR1, SYT12, SYTL1, SZT2, TACC2, TACC3, TAPT1, TARS1, TATDN2, TBC1D1, TBC1D10B, TBC1D2B, TBC1D4, TBL1X, TBL2, TCAF1, TCF12, TCF4, TCIRG1, TEDC2, TENT4A, TENT5C, TERF2IP, TERT, TET1, TEX14, TEX264, TFF3, TFRC, TGFB2, TGFBRAP1, THAP11, THAP4, THAP7, THEM6, THOC7, THUMPD3, TICAM1, TICRR, TIFA, TIGD3, TIMM17B, TIMP3, TINAGL1, TINCR, TIPIN, TLCD3A, TLE2, TLNRD1, TM6SF1, TM7SF3, TMA7, TMED3, TMED4, TMEM107, TMEM121B, TMEM129, TMEM132A, TMEM138, TMEM178B, TMEM179B, TMEM201, TMEM222, TMEM223, TMEM238, TMEM43, TMEM52B, TMEM61, TMEM62, TMEM65, TMEM87A, TMF1, TMPRSS3, TMSB4X, TMUB1, TNFRSF11A, TNFRSF6B, TNFSF12, TNRC18, TNS3, TNS4, TOE1, TOMM40, TONSL, TOR3A, TP53AIP1, TPM1, TPPP, TRA2A, TRAF4, TRAPPC12, TRAPPC2L, TRIB3, TRIM2, TRIM24, TRIOBP, TRIP13, TRIR, TRIT1, TRPM7, TRPV4, TSKU, TSPAN5, TSPO, TTC6, TTLL3, TUBB3, TUBGCP4, TXNRD1, TYMP, TYMS, TYW1, UACA, UBALD1, UBE2L3, UBE2S, UBXN11, ULK3, UMAD1, UNC13A, UNC45A, UNC5B, UQCC2, UQCC3, URB1, URGCP, URGCP-MRPS24, USHBP1, USP1, USP19, USP53, VAMP2, VEGFA, VGLL3, VGLL4, VLDLR, VPS13B, VPS28, VPS39, VPS4A, VWA5B2, WDFY2, WDR4, WDR76, WDR77, WDR82, WDR90, WHAMM, WWP2, WWTR1, XRCC5, YARS1, YARS2, YBX3, YJEFN3, YRDC, ZBED1, ZBTB21, ZBTB40, ZBTB47, ZC3H18, ZC3H6, ZC4H2, ZFPM2, ZFTA, ZFYVE19, ZMIZ2, ZNF106, ZNF117, ZNF135, ZNF23, ZNF257, ZNF316, ZNF331, ZNF428, ZNF439, ZNF48, ZNF503, ZNF574, ZNF580, ZNF592, ZNF609, ZNF621, ZNF703, ZNF710, ZNF764, ZNF768, ZNF778, ZNF787, ZNF821, ZNF83, ZNRF1, ZNRF2, ZNRF3, ZSCAN31, ZSWIM5
